Paper: PMC3362771
Gene lists read by software from the paper's tables and supplementary files (Rummagene). Names were converted to human gene symbols, whatever the organism studied; row order is not kept.

Column: 1471-2164-13-156-S2.XLSX-3000-Gene_Symbol
Caption: lines grown in identical culture conditions clustered homogeneously compared to the parental tumors (Figure **2**)  Additional file 2Table S1. Is a table listing the 3,030, 1,006 transcripts stably expressed by CMs and TMs and the 968 genomics delegates  Click here for file
Genes (2424): CASP8AP2 CCDC107 VAMP4 TBL2 KCTD3 SEMA3A BCAT1 LGALS8 XYLB RNF130 SALL1 EPB41L3 LDHC NQO2 CCDC102B TTK ARGLU1 ST8SIA6 SHARPIN KIF26B SRI EIF4B DDO SRD5A2 KLF12 LRRC61 OCA2 FOXP1 GABRP LIMK1 NAA38 UBXN4 GRAMD2B ZUP1 MAGI1 NDN RYR2 KANSL1 FCHSD1 SEC14L4 WASF1 GMPPA SBSPON ENSA MYLK ANGPT1 CXCL5 SYNE3 FAM209A BMP1 BRD2 KCNN4 CCNL2 TSPAN5 PEX26 ZWILCH NAP1L3 EIF3B HEY2 OXSM TNIK CD9 GNG2 NPAS2 UTP25 SSX1 ABCG2 KAT2B TLE4 GTF3A HMGB1 MMP16 ADNP ST8SIA5 SMAP1 DUS1L GRTP1 CLK4 POTEH SHPK SUGT1 SLC38A2 ZBED4 RPS6KA5 ADAMTSL1 PPP2R5C MED4 AGFG2 MAP3K5 SLC25A44 NDOR1 HOXA7 NHERF1 PRPF3 PCGF3 HCK FANCC HHIPL1 PHKA1 CTCF MFN2 OSER1 CHRNA9 NELFCD SDE2 GABARAPL1 UBQLN4 POMGNT2 PRKAG2 RBP1 TSPAN17 TAF2 ZNF623 USP5 ZDHHC11 HMGA2 GTF2I SMARCD3 GPR161 SH2D1B SNRPN LTBR YWHAQ USP54 SRPX2 SYN2 KAT6B C8orf76 TSR1 RBPMS KIAA1217 MED31 MOB3C SEMA7A FHDC1 RMND1 VTA1 EMC3 ADGRB2 DPP10 IFITM2 DFFA ARAP3 ENDOD1 OGFOD3 ZNF124 TP53 IFNK CAPN3 RAD54L WEE1 NDUFAF4 BRD8 NELFE AVIL NEDD4 IL17RC NUDT3 SDC2 IL16 DMKN RIMS2 ATP11A BCAS1 PYROXD2 ABL1 EYS PLA2G1B IL12RB2 RAB3D CYP2C18 ZNF583 AGPAT2 RNF217 CEP192 MSTO1 CTNNBL1 SCARA3 GSDMD CNPPD1 GIT1 IFFO1 SNED1 DNALI1 ZNF8 PLK1 GLIPR1L2 OTUD7B CALCRL FAM43A CRIP2 PITPNC1 CST2 NETO2 TMPRSS13 TUSC3 ATRNL1 RNASEH2A TSR2 AATF CAMSAP1 LPCAT1 PTEN NR2F2 ITIH5 BMPR1A RIPOR2 SEC16B ZNF844 BORA CLCN7 CHRNB1 LACTB2 MYL12A ZNF232 ABCC11 CLMP GABRB3 PILRB FZD5 KBTBD6 DKK3 SLC44A5 ACSS3 THOC1 IDH2 ZNRF3 ADD1 SUCLG2 PRRC2B DNAJC27 NDUFB6 GPR137C IFT20 APOBEC3B RAI1 SLIT2 BMERB1 HPS4 SOSTDC1 NFATC4 C9orf40 OR8G5 PCDH18 GAPDHS COPA BAHCC1 EP400 MAGEC2 DUSP11 MLLT11 CPEB2 SAMSN1 PDGFC EHMT2 EHMT1 CDKN1B GRB10 CFH IDS CERS2 ZNF41 SUPT6H TGDS MCUR1 AMD1 SIM2 STRA6 GRIA1 MMP17 HNRNPDL ARPC5L GID8 PTGDS YAF2 GSTZ1 SLC67A2 SUPT3H CEP95 COX6A1 NDUFAF6 UCK1 EDA2R CCNO FAT1 SLC24A4 ZNF432 MELTF MTRF1L KCNK2 ATP8B2 TFAP2B TCF19 OR5W2 HOXB3 SIRT5 EARS2 PROS1 TRNP1 NIPAL3 CUX1 IFNLR1 PRKG2 SHOX2 ARHGAP6 LMAN2 ZNF197 VEZF1 MTARC2 ST6GALNAC5 HDDC2 EBP ABHD13 TMC7 CYP2J2 LRRC34 DSCC1 PLXNA1 TGFB3 ZNF630 NLE1 NXT2 SCAMP5 SRSF12 FAM184B XPO4 CASC3 TOPORS NCK2 FANCE TMEM163 DCTN3 ABAT GRB14 CYGB MSI1 MARCO TGIF2LX CA14 R3HDM2 DNAH7 TUBGCP3 DGAT1 SIRPA ATMIN TPRG1 LITAF PPP4R4 TXNL1 FBXO10 TMEM175 CFB CHRNA1 OR2A4 GRID2 TAS2R20 MTHFS NT5DC2 MSANTD4 METTL17 B3GALT1 HRC PLXNC1 DYNLT3 MGST3 PSD3 POMK DOC2A ZFP41 TK1 ATF2 ERV3-1 ESS2 RTF1 DAZAP1 CYTH3 CFAP53 SGK3 MCU MRPS7 TET1 DCHS1 UBAP2 EMC2 SLC7A8 CYP4V2 BEST1 TSPAN12 MLXIP SLC15A4 CNTN6 C3orf18 DLG3 UBE2Q1 ENTPD6 SPIDR NREP THEM4 MCAT SLC37A3 TNRC18 CYP7B1 CDH24 GRIA2 ZDHHC24 POF1B KLF15 PCGF1 IFITM1 IRX6 IFI27L2 SLC6A15 NLGN4X TRAPPC9 SLC35F2 ST3GAL6 PAGE5 TYRP1 ZNF141 SLC41A3 UFL1 PPP4R1 ARL8A TRAPPC6B ELAC2 EIF3C APCDD1 STARD13 CHRAC1 OR52E8 TMPRSS2 RPS4Y1 CDK19 LBX2 QPRT SHISA4 CASP12 TRIP12 SV2A MLF2 NT5C3A RGS13 SENP3 ARHGEF39 DNMT1 ESRP1 HOXA13 NUSAP1 FGFR1 NCF1 FBXW10B PTPRO DCT SPINT2 PEX13 EGFR NR4A3 QSOX1 RBM24 BMI1 SMPX PHF19 GREB1 FUCA2 TAFA5 CMC1 HCN1 PWWP2B NOL8 MEGF10 QTMAN MPZL2 SPRY1 CT45A2 DPRX PDE5A CPEB1 FAM89A AZGP1 NAXE C7orf25 SETD6 RGPD3 ARHGEF10 TMCC2 ABCB8 CLTA FAM3C OR52N1 TPP2 GPR157 C6orf136 CAMK2A FUBP3 LTB4R TOMM22 KRT18 CDCA7L ACVR2A ADAMTS4 LMNB1 CRADD AMY1A LGALS3 HOXA4 SPRYD3 RBBP9 PDS5B TBCEL SACS PRKG1 ZNF521 TSPAN10 RALY E2F8 CHD4 HCST BGN POLE SOX2 SNX3 MCPH1 REEP2 HEMK2 CHRDL1 BAZ2A ARCN1 POMT1 CBX4 CXCR6 MIB1 CPXM1 MIPEP POC1A ZNF778 RGL3 ZNF256 TMEM248 PPIC FGD4 DPYSL3 RBM5 PDZD11 ABCA6 MZT2B CYB5D1 PGM3 SLC25A25 LARP1 TPH1 NAB1 CSNK1E HOXD11 VGLL2 PARP1 ABR KCTD2 TSKU ADAMTS10 IFIH1 XIRP2 FOLR2 DZIP1L WBP2NL CHMP1B MAGEA3 IL17RD EVC RASGRP4 AGPS ATF3 PBX1 RLIG1 ETV3 PRDX2 OR5K1 PRKRA ZIC1 ESYT2 ERP29 CUL4A IFT52 GLIS3 RANBP6 ARNT2 PIM2 TAGLN3 MGAT1 SLC38A4 SCN3A NCKAP5 EDN3 ZSCAN23 CCBE1 TBC1D9B RBM8A SLC2A10 COLEC12 RFC1 ZNF570 RTL9 NEK6 CPQ FUT8 SLC29A2 DIS3 EFS THOC3 NUDT21 NID1 ZNRF1 PLEKHF2 MOXD1 TFCP2 RXYLT1 SPINT1 C22orf39 TUBA1B PRCC MYBL2 TMEM229B EIF2B1 MOG TNK2 RBM34 FBP1 CADM2 TONSL POPDC1 ARF1 PGP CT45A1 TUG1 RNMT FAM120A RECK ARSI FBXO41 EIF5AL1 LAMC3 CD3G MAP4K5 RAPGEF1 TRO POTEG AFG3L2 LRIG1 QKI FERMT1 RNASEH2B SP100 S100A1 TRIP13 HERC2 VCF1 C18orf21 BHLHE41 CXCL6 FMN1 RUNX3 NDE1 UGT8 KRTAP19-1 AP2B1 SPATA22 CCDC24 STS ANKRD45 EIF4G2 CCNF LRRC23 SPATA1 PLOD2 HSF2BP ZEB1 SIT1 DLL3 VPS41 CFAP20DC SFRP1 PTK7 CPSF1 GTSF1 LSG1 SPINK5 HECW1 AMN1 AGAP3 TMCO6 MOAP1 CDH12 TRIP6 PEX6 IL13RA2 SMCO3 ZPR1 ZNF35 CLCN5 MEIS2 ZNF582 APP RAB38 ZC4H2 TUBB4B AGPAT4 HOXA2 AMMECR1 VPS50 FBXL6 FASTKD4 QRFPR RTP2 IRF8 ZWINT BTBD3 CDKL2 TSHZ2 CDK2AP1 TACC3 DENND1B VLDLR NLGN1 FOLR1 WIPF1 GRIA4 GEMIN4 TDRD9 POM121 CDK5R1 GABRG2 ITGB3 ARL10 ANKRD46 MYO3A POSTN ATP6V1E2 SNRNP200 HACL2 SGO2 CPSF7 SOWAHC CRKL LRP4 VASH1 SYNGR1 SLCO1A2 WNK3 PDLIM2 CNTN4 TOR1A ZNF671 SLC25A21 LATS1 SERPINF1 KCNMB4 SLFN12 CLSTN1 LRRC37A3 TMEM120A BIVM OR9A2 SNW1 CNR1 MFAP1 ASAH2 GGNBP2 OXCT1 POLR2J2 PPARA EIF4A3 CREB3L2 BPHL VGLL4 CHMP2B TTLL1 CCNDBP1 WDR35 MYO1B OR7G1 WBP4 GRIN2D GPATCH8 NAV1 KDELR3 PLEKHB2 NLRP1 G6PC3 HS3ST2 NKX2-5 LMOD3 MAP3K4 CLTCL1 ULK4 MCHR1 PSPH DHX58 PITPNA TNNI3 ARPP19 STX6 AUH NDFIP1 TRIM13 RGS5 OSGEP WDR5 IL4 TAS2R19 MMP13 REPS1 PRPF8 SSPN RIT1 ROS1 POFUT2 MPP3 ADAMTS12 FLRT3 TRIO SUMO2 ARHGAP10 UXT EIF2B5 ATN1 CHPF2 SNX8 RTL8C RASGEF1A ATP6V1E1 TAS2R31 RANBP17 DNHD1 PMEL TRRAP ZNF850 PNMA6A DCC RNASE9 TRPM6 TAS2R43 COX7A2L PSMC5 TRAF3IP2 HBP1 SPDYE3 SLC14A2 SAP30BP ZNF790 SMCHD1 CBY1 DHX8 PSMD3 H3-3A GALNT4 POMT2 BLTP3A TMEM230 GNL1 LIG3 SYNM SUSD5 JHY FXYD5 EIF3L CABLES1 ARHGEF25 TMEM106B CHIC1 EPM2AIP1 SLC10A6 IKZF3 TPRG1L ZNF567 STOX1 MTERF1 WASF3 RWDD1 COL9A1 NDUFA12 GAGE12B CAMKMT SPTY2D1 MRPL9 TTC5 FANCA HSBP1 RPTOR POLR3C LIMS3 TPRA1 POTEC CEP128 NUFIP1 GRIP1 MCM2 NAGLU KATNA1 MPZL1 TMPO MYF5 MED1 TCEAL3 B4GALT5 PHIP OR52E6 ERAL1 ZC3H18 SPATA20 RTKN2 NEURL2 TNFSF13B ZKSCAN1 LRRC17 RPL8 SLC2A8 GABRG3 TMCO4 SLC35E3 CMBL IFI44 MUC20 ERGIC3 PROM1 ADAMTS6 FTSJ3 BAALC FRMD7 SLC29A1 CSAG1 KCNH5 VPS36 TMEM60 ZFHX4 KRTAP10-12 CHRM3 ST8SIA2 SNRPC ACCSL ATP8A1 BMP7 TAAR9 MYBBP1A MAT1A VNN2 COQ10A AMOTL1 CLIC2 WIPI2 IGFL2 CXXC1 RHOU CEP76 ITPRID2 CCNJL QPCT CDH2 BORCS5 AASS PLCH1 VXN FAT4 PHC2 RAB9B PM20D2 CDK2 KRCC1 OCIAD2 IGBP1 KCNIP2 ZFP42 ARL17A USP19 ZSCAN32 ZNF792 ZFP92 H4C13 TNRC6B TAF6 GGA2 YIPF5 H1-0 MISO1 ANKRD52 TBX2 MAPKAPK2 RIPK4 CRIPT MARF1 KIDINS220 E2F1 AXIN2 EPC2 EN2 CT45A5 PHC1 MCAM MOCS1 EMP1 GPS2 HMGN2 RAB4A GORASP1 CCNB1IP1 CLIP2 ATP6V0A1 LCN9 CRABP1 FAS HSPA2 GDF6 FBXO7 MDH2 SORCS1 PUDP FAM178B H2BC26 RTL8A SLITRK6 NBR1 RAB3IP ADGRG2 BSCL2 MTERF3 SNTB2 ASB8 ANKS6 PSMA7 LIMS1 AKR1C3 RHOQ KIF16B PLEKHH1 MSN KCNRG WRAP53 TMEM244 DUSP3 FIGLA HNRNPD ADGRL3 ZNF350 HOXD10 TBPL1 YY1 ADGRA2 PRAMEF20 RECQL4 AUTS2 SDR39U1 FANCG NR4A1 LRCH2 ZNF655 SRPRA CDK17 GDF15 CALR3 INPP5F NDFIP2 COPG1 CCDC122 MAP1A AIM2 C1QA RO60 PEX12 KIFC3 OBI1 BCAP31 CALHM5 DDR2 FEZ2 ARL17B ATG5 COX17 ESD TMPRSS11E TSC22D1 LDLRAD3 THRAP3 FIGNL1 ACAT2 HNRNPUL1 KCNC1 SDHA FSCN1 MTBP CENPV NXN TTLL8 H1-5 COA3 DUSP15 ADM FYCO1 LHX8 H3C15 METTL2A ISG20L2 H2AJ ITGB2 SERPINA3 LGALSL CNBP AADAT RUSC2 FAM81A MDK CHCHD10 LTBP4 GOLM2 MYH4 ZBED3 ETV5 ERC1 SPTBN1 FPR1 CYB5D2 GTF3C5 TADA2B DESI1 PAXIP1 STON1-GTF2A1L GPX1 SGSH FBXO28 ATF7IP SKIC2 TMEM140 F2RL1 KDM5B GAGE12C METTL5 GATAD1 AFG2A SCAP PUS7L ZNF274 NIPSNAP1 NRBF2 RAB11FIP4 SULT1C4 SPDYA DUSP23 PPM1H SCN5A NPTX2 TET2 MAGEA10 NT5C3B NHP2 KCNE4 CDK8 MAPKBP1 SOBP SULT4A1 CNKSR3 EFCAB6 MXI1 METTL4 GMNN PDIA6 XAGE1B TMEM205 SH2B3 CADM4 BCL2L13 SPR ZNF106 WHR1 VARS1 OR7A10 RPS24 FAM120C VAPA PALLD GTF2H4 FABP7 ACOX3 PLAA TRIM55 MYCN KRT80 SSX4 UBE3D MRGPRX4 HNRNPA1 NRDE2 ZDHHC15 TM9SF2 HP SAGE1 MREG ACO2 HSD17B8 NUP107 ZNF568 LAG3 SLC7A6 RAB7A ZNF71 C9orf78 PSMD13 BOP1 TUBA8 PLEKHG4 CEP162 MCC CHTOP LRRTM1 SSR2 MEX3B TLCD1 KCTD6 COA1 RPUSD3 EBAG9 HEXD ILF2 POMP ADAM28 DDB2 SLC25A37 BCLAF1 CYP2C19 KCTD21 TBXAS1 ARL6IP4 CEP170B PKD1 TMEM168 MAPK8IP2 SIAE VIRMA LSM2 CSRNP3 TSEN34 DDT WDR45 RFPL2 SLA SUGCT PEG10 LRP2BP NRROS SLC39A9 RNF6 PTGES PEMT MAEA HNRNPF NUP188 NLRP14 B3GLCT CCDC61 KIT RRAS2 CCHCR1 ABCF2 SSRP1 SCUBE3 CNOT2 PSMF1 LEKR1 KLHL14 LGI3 ARG2 ZNF311 NUP62CL VGF RREB1 FN3KRP CR1L STOML2 PRIM1 BTBD7 CFAP91 ANKRD9 OR8A1 SRCAP TMEM68 RAB43 HAL ME3 USP13 PDPK1 UQCC2 CABLES2 INTS6L ZNF10 PMF1 APH1A RETREG1 MAEL RIN2 CLEC11A VPS11 TRIL SPMIP2 CHST2 RPUSD2 PNPLA4 EFCAB13 PUF60 SHPRH ALDH7A1 PAPSS2 RPL15 CD2 ADAMTS1 ARL6IP5 WIPF3 ARMCX1 CLEC2B PDE11A PDZD4 TMEM209 PDGFRB RAD51D MELK EPHB4 SOCS7 TAS2R16 SPCS1 SPAG16 RNPEP CDYL2 PPP1R1A SRXN1 GTF3C6 TNFRSF14 ANP32E IFI27 TOP1 PSMB3 RGPD1 NTS DPP7 SCAF11 CSNK2B HARS2 UBB SLC22A17 TADA1 TNPO3 B4GALNT4 SLC38A11 DPY19L2 DMBT1 GJB1 NLK AK2 PLIN2 PIR ULBP1 GPR35 KCTD11 RNF181 GUF1 AARS2 MAOA MRPS18B CNTNAP3 CYTL1 CSNK1D VNN1 PAQR3 RTN4IP1 WDR17 GOPC ARPC1A AFAP1 FASTK HES6 LYSET TRIB1 UBE3C NAIP ERCC5 BECN1 NACA UBE2E3 SIRT7 HIVEP3 PHACTR4 GPR21 TDO2 BCL9 TMPRSS15 MYO19 HDAC2 ARMC1 CTNNA2 METAP2 KIF9 PSAT1 ZBTB34 SLC6A17 RAB31 PSMG2 ASPA STRIP2 ADGRL1 VMP1 GDI1 LILRA5 MRPS25 SERPINE2 CAB39L TEAD3 TLCD3A ANKS1B PXMP2 LRRC37A2 TRIM9 CD99 TMEM161A LRPAP1 GABRA2 LRRFIP1 ADGRA3 ZNF516 FOXP4 MTA2 SNX1 CTAGE4 HAGH PCDHB5 PIAS3 DRG2 ZNF76 RFXAP MRM3 GALNT7 LY6G5B ATAT1 MKRN1 FBXO44 COG3 IPO5 TRIM11 EIF4EBP2 REEP6 KREMEN1 PREX2 GOLGA8B ETS1 EID1 SLC18A1 POTED PAGE2B ATOX1 DNAJA4 ASPSCR1 DIPK1B FKBP4 EYA1 EGFL7 WLS NDST3 MAG EIF3E ETV4 NEDD4L IMPDH1 GPLD1 RCN1 INTS11 PIGZ EME1 OR2A7 PCMTD2 SEC14L2 PRPF4 BOC GNAS CR1 DSTYK HOXA3 LIPC LEF1 ARFIP2 MYEF2 PHGDH TPM3 RGS11 ITIH4 DMTN FSTL5 FBXW5 NOP14 TSPO THNSL2 BRCA2 SASH3 ZNF251 DCBLD1 GSDME ECHDC1 SDK1 ATP5MG PRKCZ MIEF1 CD163 ANKRD39 RAB17 MAP9 ELK3 LAMB1 LMO4 S100A11 OR10D3 B3GALT4 MX1 BATF3 GGTA1 PINX1 CREBRF MARVELD1 DEDD KCNT2 PTPN3 ADORA2B CCNE2 FBXO25 OTOR GRHPR PRICKLE1 CTSO RCAN2 SYS1 SNX21 RAB24 MACROH2A2 BMS1 ZNF704 CENPF LRRCC1 CYB5R1 MNMIP1 C1orf146 CHST11 CYP1A1 OR52H1 CCDC88B KCNIP1 CNIH4 TRIB2 ABHD2 TMEM120B RNF144A FAM124A MTARC1 TAAR6 ARMH4 PRRX1 GLUL CRYBA2 CHN2 CTSK ZNF117 POTEB MTRFR GALNT5 CT45A6 NDP ITPK1 ZNF713 NR0B1 H1-1 C8orf58 RAB18 FRG2C ALAS1 NUDCD3 RTP4 KTN1 GNB3 OLFML1 TMEM14A PRELID3B ABCA2 SRP68 GALK2 SDS SNCA RAB39B ASB5 PRR15 TOP3A TPCN2 EML1 UPF3A ATP2B1 VARS2 MLIP UNC13A PRPS1L1 COL4A5 NES OR6B2 OAS3 SIGLEC16 RBFOX2 SLC33A2 C1orf54 WIPF2 CLINT1 RMND5B LILRB3 STMN1 CNP ATP5MF NAPSA LRRC49 CD40 CDC7 CDT1 OR1D5 MASP1 PSTPIP1 RPL23A VCPIP1 POTEE NUDT16 MSRB3 EPHA6 ASPN ITPRIPL1 FBLN1 JAKMIP2 CD28 PRKCA JRK PPP1R11 DNAJC30 FMOD GPR37 MAGEF1 SH3YL1 PTN UNC119 ESYT1 PFDN6 FBXO43 SNRK JARID2 FEZ1 PTGES2 LGR4 USP45 AGAP5 MAGEA12 RNF150 LCMT1 MRRF TRIM17 MAP10 KATNIP SMAD4 EPHA5 IFT46 MYOT ITFG2 EPB41L2 PYGB FSTL1 FXN ZFHX3 H4C4 DZIP1 MBNL3 RCN3 PTPRK BCL2 H2BC21 RENBP DAP PRH1 COX10 HLA-C PROSER1 RACK1 TAF5L TMED10 BAZ1A MID2 PABPN1 RNF168 ANO5 GABPA FREM2 RARA DYNLT5 HSF1 FOXO4 THSD7A SOX10 ALG11 GGACT TXN PIP4P2 PTPRH AAAS BSDC1 SLC25A15 PPP1R3D SHC3 LRRC14 CIZ1 TSLIG2 PEX39 IFIT1 TNNI3K WDFY2 HDAC11 MCM9 CREBL2 ZNF660 IFT27 LRRN4CL TEX11 CYBRD1 BEND3 ZNF385A ALCAM OR8J1 CEP85L DIP2B TFCP2L1 CRTAM ZNF101 SIGLEC14 SLC7A1 TANC1 BAHD1 MED24 POU3F1 ZNF286A DOCK10 LSM8 INPP5K KLHL24 GUCY1B1 SCRT2 ZBTB20 PROCR CECR2 TPD52 DPP4 ZNF746 ASTN2 NDUFAF3 CREBBP MGST2 NPR2 HIGD2A OR4Q2 USP11 PEAK1 PDIA4 ATP10A LRRC46 FAM133A CDPF1 SLC17A9 TRIM63 SYCP2L ENOSF1 DAPP1 TESK1 HIP1 TOMM20 FOLH1 PRF1 MB21D2 FANCB CT45A3 ANP32B PAGE1 COL6A3 ELOVL3 SLC41A2 MYBL1 COL12A1 MAP4K4 CHN1 EDNRA TMTC4 UBL3 KIF3C DES VMA12 LILRB4 ASF1A FLRT2 ARID1A ATG16L2 UBE2D1 TTC19 NBN YES1 RNF5 CACNB3 PRUNE1 MTRF1 MAOB FBXO30 ZCCHC2 MAGEA4 POLR1B ENPP3 PLEKHG3 CHST5 TMEM101 TAGLN2 ZNF461 HS3ST3B1 RRAGA LAMB3 MED12L PCDH11X FRMD6 GAS2 OTX1 MRPL13 TFAP2C PCK2 CRACR2A TSPAN6 TMEM266 PRELID1 ATAD5 GOT1 RPL17 SAMD13 LRIG3 ITGB6 NTMT1 BLMH LPAR1 ANKRD50 FKBP8 PPP1R3F DCUN1D2 LDOC1 KRTAP4-12 LDHAL6B GRIK3 GALC LCAT NUDT7 APOE GRK4 CMTM1 DVL2 SDC3 IFI27L1 HSPA1L OR1E1 PYCR1 ABTB1 TKTL1 ZNF711 LTV1 DERL3 PTPN20 RALGAPA1 SELENOW MPRIP NUGGC DUX4 KLK14 ARMC10 TXLNA ASAP1 APBB1 SPATA18 RBPMS2 C1RL CENPN CNIH3 ACER3 PRRC2A TFAP2A TRIM59 AHCTF1 CHAF1B CDC73 LRMDA MANEAL COL25A1 ARMCX6 FBXL17 GSPT1 BROX MTMR3 POLR1E MAPK8 ICA1 KLF11 OCIAD1 LCK BAIAP2L1 RTTN LIN7A MICU2 BRSK1 CDIP1 TMEM200B SSBP2 PHLDB2 RPP21 NOTCH1 GAGE4 ARK2C CIPC PCOLCE FBLN5 RRAGB ZMAT4 SLC5A12 MAGEA6 UGGT2 TMEM234 LRGUK SUPT4H1 GNG4 SYNCRIP TSPAN9 SUCLA2 IGFL4 HDHD2 SULT1C2 CLPP PARD6G LAMTOR3 RORA SNX16 CENATAC CHST3 FZD6 DNAH6 BLTP3B TCF20 PLS3 HK3 TTC39A SMPD4 AP1S2 HSF2 ZNF384 CD22 AMY2A PKD1L2 NFIC TMEM54 ANKMY1 ANO4 FBN2 SENP1 YAP1 PDGFRA DCTN2 JMJD6 LTBP1 ZMYND8 WDR91 COASY CRTAC1 CSTF2T MAPK7 UCN PIGV NT5C1A GATA6 SEC22C TMOD1 NAPEPLD CDKN2A TRPM1 MT2A IMMP2L GIT2 DPAGT1 USP14 GDE1 ACACB NSG1 CTSB MED23 GOLGA3 CA12 SLC38A3 STARD8 NASP NDRG1 SAP18 MRPL49 SYNGR2 SSUH2 FBXW2 PXDN OR7C1 PYGL SNRNP35 PPP1R9A TBC1D16 RARB NR2C2AP BRD7 NPHP4 PAQR8 COTL1 KAZALD1 POM121C POLDIP2 ROBO1 GSTM1 ADGRG6 GPR65 TDRP GPS1 RHOJ SLC35D4 MTFR2 KCNIP4 PCDHB14 SPTLC3 SULT1A3 HRK ELOVL6 SMU1 KLB MRPS30 ZNF416 APOC2 CAAP1 CHRNA6 RBM43 ENOPH1 MLPH MAGEC1 STK40 ZNF607 ANKRD12 CPXM2 DENND2A ZNF367 SLTM SNX22 ISCU IFI6 ZNF264 MTFR1 GTF3C4 TMEM183A SPOCK2 NPDC1 MRPL45 POLD2 RASAL2 KLHL11 LSAMP TSPYL5 SHC1 PIK3CB POGZ FRMD3 CDK12 DHRS11 PATL1 PTPRD TNNT1 SETMAR NDUFB1 ZBTB11 RBM26 SLFN13 PCNA GRIK2 TIA1 ADIPOR2 LRRC7 PRR3 ADAM23 RPL39L STYXL1 GLUD2 RPF2 MPDZ LPAR4 TOR1AIP1 CPE MOB3B KHNYN TSSK3 THSD7B B4GALT7 ARHGAP21 FES TBL1XR1 LSR C1QTNF3 KIAA1328 ACVR2B ZMYND19 SYTL5 RAD1 NECAP1 INSIG2 PHF2 IVD IRX3 ARHGAP9 QSER1 GALNT3 AS3MT PIBF1 KRIT1 RXRG TRAF1 ACO1 ZNF569 HOXC10 KATNBL1 BEND4 DOCK4 FCRLB PSPC1 LIX1L ZRANB3 SLC17A3 SPEF2 NPM1 UQCRFS1 SHISA2 NUP214 TROAP ADCY9 DAAM2 RRS1 LY86 AUNIP IFNA5 SACK1H ACADS JAK3 EIF3H HERC6 PIEZO2 CHD9 PCCA ANKRD13A TP53BP2 SPIN1 INAVA RPL36AL PROZ BABAM1 PABPC1L DDX11 SRP9 SLC5A3 RNF175 GNS POMGNT1 IL2RB SPTSSB TAF11 MGMT GSTT1 ALG5 PELI2 PLEKHO2 NRM CMSS1 ZMYND12 EXOC7 ALKBH5 SMO C20orf203 MFSD1 HEY1 NAALAD2 NAA60 PPP1R7 CHSY3 PBX3 SLC38A5 CPT1A SGCA PRDM2 MED22 EIF5A2 PACSIN2 SEPTIN1 IFNE F2RL2 ZMYM2 ASB9 EIF1AD ZDHHC23 TCEA3 NLRC4 TUB EOLA1 HAUS1 LRRC37A MCMDC2 DIMT1 KCNA2 CSTPP1 ZFTRAF1 PURB FAM13C GSTT2 RAD21 VDAC2 TGIF2LY SMARCE1 ACP3 CRYL1 UBE2E1 RHOBTB1 MAPRE3 POTEF MC1R SLCO5A1 METTL2B SMYD4 ST6GAL2 PAGE2 PDE8A TMEM223 LEMD2 HINT1 TMEM207 HKDC1 TMEM47 PLXNB1 C18orf54 KHDRBS3 SON ULK1 AP3D1 PODXL2 ARPC5 CXCR3 COX7A1 CDAN1 POGLUT2 CDKN1A NOSTRIN BAP1 CDK7 ABCB9 CNKSR2 TFPI DUT SLC26A6 TEKT3 CHURC1 NSMAF SIGLEC10 SPRY4 RETREG2 ATOSB COG1 LGI2 XRRA1 FTSJ1 DDX21 TRMT11 ZNF484 ALG3 PLCE1 PEX19 MRPS28 GPR143 ATP13A4 ZNF227 BUD23 CS CCDC50 BCKDK NOL7 ABCA8 DMC1 SEMA6D MDFI EEF1AKMT1 RALBP1 FERMT2 ACAD10 SPATS1 TANGO2 KRT33B WDFY1 VAMP8 CFAP70 LILRA1 ASPH GOLGA8G VCAN EXOSC4 CLDN22 ENAH PLA2G4C NUS1 MBD1 SPDL1 CCAR2 SIGMAR1 RHOBTB2 LMBR1 CKMT2 SEH1L RCBTB2 PDE1A COPS5 FGFBP2 COL1A2 RCBTB1 RAB34 MGA EPHA4 MAGOHB ASPNAT CNTROB ARHGEF11 SARM1 COX20 MICAL3 DHX35 ISCA2 HERC5 GYG2 LYAR SPARC FCGR2C GMCL1 RTCB SDHAF3 PPP1R3E RCOR3 ABHD5 FARP2 PARP10 KHDRBS2 POLR2A BAMBI GINS4 ZFP82 HAPSTR1 DNAH2 TRPM8 MAGEA1 POU2F1 PPIL4 CBLL1 UBAP2L CCNC SLC12A4 CCDC8 LIN7C MYO1D TBC1D8 ELAPOR2 FKBP1B CCDC39 STX19 MBP DUSP28 FBXO5 GJB2 BEND6 KANSL2 SEMA4G STK10 VAT1 RPL10 ZNF250 RECQL5 ZNF560 IL34 HMCES BST2 SAT1 MRPS22 NDUFV2 C10orf90 RBM22 KRTAP6-3 DDRGK1 CDK18 AMPH ZNHIT3 KIAA0232 UBE2Q2 ANKRD42 CEMIP2 POPDC3 ZNF211 EPS8L1 ERCC1 TGFB2 ALKBH6 CNIH2 MND1 RUFY3 PGBD1 ELF2 C1QTNF1 IGF1R OR5AS1 PANX1 ZNF155 CNDP1 KIF18A NUP43 TFDP1 MRPL44 GPALPP1
